Paper: PMC9855718
Source: Rummagene, which extracts columns of genes from supplementary tables. Genes are given as human symbols even where the study used another organism, and not in the table's order.

Column: jne_19_5_056029.nxml--Sub-block
Caption: statistically significant differences in spike height or spike frequency within a given sub-block (table **A2**)  Result of MANOVA for each 10 s sub-blocks. To account for any time dependent effects, we applied MANOVA to each sub-block separately. The independent variable is the stimulation frequency (0, 50, 500, 5000, and 200 000 Hz), and the dependent variables are the normalized spike heights and density. Using Benjamini–Hochberg [92] false discovery analysis, we found that there were no statistically significant changes to the spike height or spike frequency at any driving frequencyB1B2B3B4B5B6C1C2C3C4C5C6D1D2D3D4D5D6
Genes (10): ACKR2, C2, C3, C4A, C5, C6, DIO2, DIO3, MAB21L3, PLEKHM1
